Paper: PMC6965101
Source: Rummagene, which extracts columns of genes from supplementary tables. Genes are given as human symbols even where the study used another organism, and not in the table's order.

Column: 41467_2019_14100_MOESM4_ESM.xlsx-ER-positive-Genes
Caption: the analyses by ER subtype. For ER-positive patients, the best HotNet2 result (P value <0.0**1**)  Supplementary Data 1
Genes (31): CD300E ARHGAP10 CARD16 ALPP BAAT ARF4 ADORA2A CLEC4C ANK2 ARHGDIB AP3M2 CAMP BGLAP CYB5A ARHGEF12 CD226 ABCC9 CRB1 ADCK1 ADCYAP1 ALOX12 ARL6IP5 CHRDL2 CRYAA ANK3 ANKRD13B ARMC7 AP1S1 CKB BTG2 ADM

Column: 41467_2019_14100_MOESM4_ESM.xlsx-ER-positive-Unnamed_2
Caption: the analyses by ER subtype. For ER-positive patients, the best HotNet2 result (P value <0.0**1**)  Supplementary Data 1
Genes (31): CCNT2 COX4I2 GPAA1 CST3 COL25A1 DEF6 KCNC1 FCER1A KCNJ10 CYP17A1 CFH DCTN4 RAB11FIP2 HOXB9 GHSR CRYBA2 HAVCR1 CD96 ARMC6 COX10 DIP2A HACL1 CD200 FAM241B AGRP CDK20 CARD6 CLEC5A ADCK2 ASPG DMBX1

Column: 41467_2019_14100_MOESM4_ESM.xlsx-ER-positive-Unnamed_3
Caption: the analyses by ER subtype. For ER-positive patients, the best HotNet2 result (P value <0.0**1**)  Supplementary Data 1
Genes (31): DOCK2 KLRC1 COQ8A KCNC2 IAPP ITPR3 DSG2 KCNJ15 CFHR1 CYP1A1 CD200R1 KCTD13 CRYBA4 PALS1 AFDN POPDC2 FST MS4A10 RAB11FIP3 COX11 AGT LPAR1 MFSD1 FCER1G HOOK3 PIGK CST5 FBXL7 GNB1L CDR2 CARD8

Column: 41467_2019_14100_MOESM4_ESM.xlsx-ER-positive-Unnamed_4
Caption: the analyses by ER subtype. For ER-positive patients, the best HotNet2 result (P value <0.0**1**)  Supplementary Data 1
Genes (31): KCNJ16 PLXNB2 LAMB4 KCNV2 ICMT MLPH CYP1A2 LDB3 SAP30BP ISL2 NPPC ITIH2 PVR CFI CCL11 RAB11FIP4 AFG3L2 COX15 INMT CRYBB2 NIPA2 HEXIM1 CNR1 KRT14 SST PIGS KLRC2 FSTL1 CTSH CASP5 GTF2IRD1

Column: 41467_2019_14100_MOESM4_ESM.xlsx-ER-positive-Unnamed_5
Caption: the analyses by ER subtype. For ER-positive patients, the best HotNet2 result (P value <0.0**1**)  Supplementary Data 1
Genes (31): FSTL3 SCN1B LINGO1 NAA35 MS4A2 CCL13 POLD2 CYP2C19 HCRT PCSK1 KIRREL1 BCAT1 NECTIN1 LHX1 CTSS CYP4F8 GAS1 KRT16 MYBPC3 CRYBB3 RAB11FIP5 PLXND1 SSTR1 PIGT SLC1A1 SOX15 RAB10 CMKLR1 KCNJ2 KLRC3 NEUROD2

Column: 41467_2019_14100_MOESM4_ESM.xlsx-ER-positive-Unnamed_6
Caption: the analyses by ER subtype. For ER-positive patients, the best HotNet2 result (P value <0.0**1**)  Supplementary Data 1
Genes (31): HCRTR1 PDZD2 SEMA3E DMP1 IHH NCR1 SLC39A11 TANC2 SPZ1 CDA SCN2B KLRC4 MYOZ3 KIRREL3 RAMP2 INHA PIGU POLD3 NOXA1 REPS1 CCL19 CYP51A1 LHX3 PKN1 SSTR3 CRYZ KRT5 NECTIN2 RAB27B KCNJ4 CYP2C9

Column: 41467_2019_14100_MOESM4_ESM.xlsx-ER-positive-Unnamed_7
Caption: the analyses by ER subtype. For ER-positive patients, the best HotNet2 result (P value <0.0**1**)  Supplementary Data 1
Genes (31): SCNN1B SFTPB ZFAND6 NOXO1 KRT6A KCNJ8 NEK11 CYP2E1 CNNM2 MSR1 EMCN SLC3A1 POLD4 ULBP2 STON2 HCRTR2 ME3 PIP4P1 MIP INHBA NECTIN3 TMEM134 ZNF408 REN SEMA4A SYTL3 OBSCN KLRC4-KLRK1 CCL21 SSTR4 IL18

Column: 41467_2019_14100_MOESM4_ESM.xlsx-ER-positive-Unnamed_8
Caption: the analyses by ER subtype. For ER-positive patients, the best HotNet2 result (P value <0.0**1**)  Supplementary Data 1
Genes (22): KLRD1 COQ5 RAC2 LIN7C RO60 TMEM38A UNC13D SLC7A11 SEC23IP NEK2 CCL23 NECTIN4 INHBC SIGMAR1 NPFFR2 POR IL18BP OTX2 MFN2 FPR2 SCNN1D NPHS1

Column: 41467_2019_14100_MOESM4_ESM.xlsx-ER-positive-Unnamed_9
Caption: the analyses by ER subtype. For ER-positive patients, the best HotNet2 result (P value <0.0**1**)  Supplementary Data 1
Genes (16): XRCC3 PDZRN4 RHOC NCR2 CMKLR2 SCNN1G SLC8A1 CCL27 INHBE FUT8 ZMYND19 PPP1R2 PKP2 IL36R SLC7A8 NPHS2

Column: 41467_2019_14100_MOESM4_ESM.xlsx-ER-positive-Unnamed_10
Caption: the analyses by ER subtype. For ER-positive patients, the best HotNet2 result (P value <0.0**1**)  Supplementary Data 1
Genes (12): TCHP RALGPS1 CCL28 TCAP KLK1 SPTBN4 SURF1 RAET1G RTKN NLRP1 IPMK PRPF18

Column: 41467_2019_14100_MOESM4_ESM.xlsx-ER-positive-Unnamed_11
Caption: the analyses by ER subtype. For ER-positive patients, the best HotNet2 result (P value <0.0**1**)  Supplementary Data 1
Genes (9): SIGLEC14 KLK7 TREH CCL7 PTCH1 MARS2 SERP1 TTN RTN4R

Column: 41467_2019_14100_MOESM4_ESM.xlsx-ER-positive-Unnamed_12
Caption: the analyses by ER subtype. For ER-positive patients, the best HotNet2 result (P value <0.0**1**)  Supplementary Data 1
Genes (6): SHH MMADHC SERP2 CCL8 LBP TREM1

Column: 41467_2019_14100_MOESM4_ESM.xlsx-ER-positive-Unnamed_13
Caption: the analyses by ER subtype. For ER-positive patients, the best HotNet2 result (P value <0.0**1**)  Supplementary Data 1
Genes (5): CCR10 SMO PCCB PODXL2 TREM2

Column: 41467_2019_14100_MOESM4_ESM.xlsx-ER-negative-Genes
Caption: the analyses by ER subtype. For ER-positive patients, the best HotNet2 result (P value <0.0**1**)  Supplementary Data 1
Genes (115): ACTN3 CD2 HRH1 DRG2 APBA1 ACVR1C CRACR2A ABCD4 MEOX2 TAC1 ATP2B4 CENPO CCK HAUS1 IL17B CD200 CHCHD4 CHRNA1 AIPL1 ADCY10 CHP2 BAAT PTGER1 ACAN IL19 GHRH MARCHF2 ACADVL CXCL1 TNFRSF11B ALPP ADIPOQ CCR6 COX4I2 CACNA2D3 NEO1 HAPLN1 ARL8A FCN1 ADPRS TLE5 CRYBA1 CHST12 TRMO ADCYAP1 CALML3 ECM1 DEF6 ERI1 CELF1 GABRB2 GHSR ALG2 ABCC2 COLQ FAM153A IGF1 ANKRD2 FAM241B ABCA4 ANXA9 AKAP3 ACAA1 CRH NRP1 RPS21 SGCB NDUFA5 CENPA AMOTL2 CLEC11A CHRNA2 AFTPH CAV2 ABHD11 KLRC1 CDH10 AP1S1 CREB3L1 ARAP1 PER1 GRK3 FLII DUOX1 MOK DMXL2 CCL13 CGB8 DYRK2 BRPF1 ACOT2 ACOX3 LAMTOR2 CFH ALG10 CEACAM5 BRF1 HBA2 CNKSR3 HK3 CTRC MICAL1 GLRX2 CYTH3 ERI2 APIP CD28 ETNK1 APH1A KISS1 A1CF HOXA13 BGLAP LMTK1 AGL

Column: 41467_2019_14100_MOESM4_ESM.xlsx-ER-negative-Unnamed_2
Caption: the analyses by ER subtype. For ER-positive patients, the best HotNet2 result (P value <0.0**1**)  Supplementary Data 1
Genes (116): SGCD LRRFIP1 CALCA NTN1 CHST9 PARP2 MATN1 MFSD1 MMP10 NUB1 DLL1 GTF3C2 RHOT2 PTGER2 EYA1 DEFB1 FSTL3 DCPS ARHGEF10L COX15 GPC1 MCMBP ORMDL1 DNAJC14 RAB27B DOCK2 ZBTB7B MYO10 CCL23 CRHBP CYTH4 CDH18 NRP2 CRYBA4 CNGB1 GRM1 POU2F2 CCS IL17RB TAC4 CD200R1 INMT ADIPOR2 CHRND PALS1 HBB MMP28 DAP3 CST5 GHRHR CCL16 KLRC2 PANK4 CCDC91 MICAL3 SDHAF3 CREB3L3 NRSN1 MAFA EXO1 LIMD1 IL6 IL20 ANKRD23 CD80 OTOF DOK7 AGA FAR1 ROPN1 HAUS3 CD48 ASB1 ELP3 KLHL27 APOA4 S100A2 GNRH1 EIF4H CSF2 LSM11 TNFRSF17 EFEMP1 ARFGAP1 LARGE2 LAMTOR3 FCN2 IGFALS SOFU1 CXCL6 PER3 SERPINB1 PTPN9 HPGDS ADCYAP1R1 FGGY APOBEC1 RIC1 RAD51C KCNC1 FAH CHRNA3 APH1B NDUFA9 SIGLEC1 DUOX2 COL20A1 BRME1 GNA11 KISS1R SLC9A1 ARL8B PDE9A SELENOF SIRAL1 CFHR1

Column: 41467_2019_14100_MOESM4_ESM.xlsx-ER-negative-Unnamed_3
Caption: the analyses by ER subtype. For ER-positive patients, the best HotNet2 result (P value <0.0**1**)  Supplementary Data 1
Genes (116): ISOC2 SLC9A2 DNER TACR1 LEP CRYBB1 SPINK1 SLBP RAD54B CYTIP PRPH PHYHIPL BSPRY MASP1 APOBEC2 LAMB3 PEA15 NDUFB5 AGPAT4 FIS1 PTGES2 TPO SPN SUSD2 CFI PLA2G10 IL6R RAB3C HCRT SMO FLG TIMELESS XRCC2 PLOD3 CALCRL DISP3 CNR2 PTGIR CYP4F8 PRKACG DRD1 ITPR1 GHRL HS3ST3A1 MEIS2 S100P CDH19 AGGF1 CRHR1 MMP3 MUSK PPP1R1B KLRC3 CHRNE CNTNAP3 ATP5MF GTF3C3 PACRG CCL25 ROPN1B TNFSF12-TNFSF13 JAG1 IL20RA IGFBP1 CENPQ ASB2 ELMO1 TRAK1 POP1 CTSH FLT3LG LRRFIP2 DNAAF11 CPAMD8 SST HBG2 F12 KIRREL3 SGCG GUCA2A GAR1 MICAL2 MMP16 SEMA3A RELL1 PSMG1 NTN4 SCN2A HAUS4 SCEL MADD GNRHR RAB10 NR4A3 NDUFB6 DEFB103A ELP4 GLI1 CREB3L4 CTLA4 CD55 BAZ1A CHRNA4 STX6 PAX1 FSHB MYPN MATN4 MEAF6 NOSTRIN MSTN ZNF277 CD58 IL17RD UGP2 KCNC2

Column: 41467_2019_14100_MOESM4_ESM.xlsx-ER-negative-Unnamed_4
Caption: the analyses by ER subtype. For ER-positive patients, the best HotNet2 result (P value <0.0**1**)  Supplementary Data 1
Genes (114): ASB4 CRYBB2 VAMP4 PSMG2 IL26 MT1G NCSTN TECPR1 PRPH2 PPM1K XRCC3 ITPR2 RHOBTB1 RELL2 DLK1 NEBL S100Z DEFB4B POP5 RAB1B SLC9A4 MLN LHB MOSPD3 UNC5B ZUP1 ROBO1 IGFBP6 FRMD4B DUSP14 NOL8 POU4F1 CHRNG KLRD1 RAC2 DMP1 GP1BA GRP GNG11 SYT11 CDHR2 DYNLT2B TACR3 CRHR2 NFIL3 MALL ANKRD13C HCRTR1 DHPS CTSS HAUS5 HACL1 KCNF1 UGGT1 TNPO2 BBC3 TRAK2 TXNDC11 PLA2R1 GTF3C4 SIGLEC6 CDH6 FCF1 PTGFR PEX10 MBNL1 TNP2 MYOZ2 IL18R1 CCDC137 CHRNA5 GUCY2C SNF8 TIPIN BACE2 JAG2 ZNF202 KITLG LAMC2 PTHLH RWDD1 SSTR1 TNFSF13 SGCZ ZNF768 NXNL1 RASGRP2 SCN4B ROPN1L TMPRSS15 SPOCK1 PDZRN3 MEIS3 SYTL3 ZNF580 RAB3GAP1 RGS3 NDUFS3 TNFAIP6 MASP2 TNFRSF10A SIX3 CXCR5 DTNA ME3 SEMA3B MMP24 LARGE1 PBXIP1 SLC36A1 IL25 ZER1 TXNIP CYP51A1

Column: 41467_2019_14100_MOESM4_ESM.xlsx-ER-negative-Unnamed_5
Caption: the analyses by ER subtype. For ER-positive patients, the best HotNet2 result (P value <0.0**1**)  Supplementary Data 1
Genes (67): UGGT2 TNR EIF5A2 KCNJ12 ROM1 RAMP1 RIMS2 SARAF HMG20A MEP1A SLC9A5 CCDC42 VPS13D NXNL2 BCL2A1 GAS1 ZNF473 ZBTB48 IL18RAP UCN RELT JAZF1 SIX4 SFTPB TCAP CR1 NEUROD1 MS4A10 MIB2 PLXDC2 FBP1 SLC38A2 MT1H CHRNB2 VTI1A GP5 BARX1 DNAJB4 ITPRIP CDH7 KLK1 RGL1 SSTR2 HCRTR2 LRRC23 SPOCK2 MLNR USE1 ROBO2 POP7 KCNG3 ASB6 PEX11A SSPN NPHS2 SLC3A1 RRAGA LHCGR CRYBB3 NHERF4 SPA17 TAMALIN SYNE1 TFF2 MCHR1 TXNRD1 TULP2

Column: 41467_2019_14100_MOESM4_ESM.xlsx-ER-negative-Unnamed_6
Caption: the analyses by ER subtype. For ER-positive patients, the best HotNet2 result (P value <0.0**1**)  Supplementary Data 1
Genes (44): MMP12 RAMP2 RPP14 CDH9 PCSK2 C11orf65 RPH3AL CR2 MAST2 MAGOHB KLK2 KIF17 LPP UCN2 SPOCK3 VASN ROBO4 PEX11B HHIP SSTR3 SPINK7 SIX6 BMF NIPA2 RIT2 CCN4 CHRNB4 MEP1B SNX3 IRAG1 SLC12A2 KCNG4 BDNF NPFF VPS25 F2R CRYGC SLC7A11 PCIF1 NOTCH3 GRM3 ZMYND10 KY CDKL1

Column: 41467_2019_14100_MOESM4_ESM.xlsx-ER-negative-Unnamed_7
Caption: the analyses by ER subtype. For ER-positive patients, the best HotNet2 result (P value <0.0**1**)  Supplementary Data 1
Genes (33): PEX11G SLC39A11 ORAI1 SYTL1 SERPINA4 SGK2 RAMP3 TIMP4 NDUFA6 GATD3 IPCEF1 UCN3 RAI1 POFUT1 CDS1 NPFFR1 GNA15 SHH NTS BOK STX11 SLIT1 SLC12A6 STYXL1 SLC7A8 PDX1 RPP25 PEF1 KCNH1 FCER2 C1orf216 PCSK6 SYNM

Column: 41467_2019_14100_MOESM4_ESM.xlsx-ER-negative-Unnamed_8
Caption: the analyses by ER subtype. For ER-positive patients, the best HotNet2 result (P value <0.0**1**)  Supplementary Data 1
Genes (25): SERPINC1 GNAT1 KCNH5 ORAI3 CDH13 PITX1 SLIT2 SLC34A1 RNF183 VIPR2 STK39 UNC13D PCSK7 PEX12 NPFFR2 USP10 TLE3 FUT4 C7orf25 DDX11 CENPH TESC NTSR1 ZMAT2 RPP38

Column: 41467_2019_14100_MOESM4_ESM.xlsx-ER-negative-Unnamed_9
Caption: the analyses by ER subtype. For ER-positive patients, the best HotNet2 result (P value <0.0**1**)  Supplementary Data 1
Genes (19): RPP40 PDE5A CHRAC1 SLC2A2 GRM4 KCNV2 WNK4 PMCH SLC38A11 SRGAP1 ZIC1 NTSR2 ZC3H10 CA12 GM2A WDR7 DTYMK COQ2 PEX13

Column: 41467_2019_14100_MOESM4_ESM.xlsx-ER-negative-Unnamed_10
Caption: the analyses by ER subtype. For ER-positive patients, the best HotNet2 result (P value <0.0**1**)  Supplementary Data 1
Genes (15): ZIC2 SLC50A1 HRK GPLD1 TRPC4 STAC PRUNE2 CRIPTO EARS2 CREG1 ZFPL1 CUL5 PEX16 GUCA1A RGS10

Column: 41467_2019_14100_MOESM4_ESM.xlsx-ER-negative-Unnamed_11
Caption: the analyses by ER subtype. For ER-positive patients, the best HotNet2 result (P value <0.0**1**)  Supplementary Data 1
Genes (9): GUK1 TRPC6 GGA2 RCN3 GUCA1B SPON1 FRA10AC1 PEX19 PIGK

Column: 41467_2019_14100_MOESM4_ESM.xlsx-ER-negative-Unnamed_12
Caption: the analyses by ER subtype. For ER-positive patients, the best HotNet2 result (P value <0.0**1**)  Supplementary Data 1
Genes (9): TRPC7 RNF40 GUCA2B YIF1A NDUFAB1 QTMAN ULBP2 PEX3 FRS3

Column: 41467_2019_14100_MOESM4_ESM.xlsx-ER-negative-Unnamed_13
Caption: the analyses by ER subtype. For ER-positive patients, the best HotNet2 result (P value <0.0**1**)  Supplementary Data 1
Genes (8): YIPF5 GUCY2D HEMK1 PPCS FZD2 PMP22 TRPM2 ZMYND19

Column: 41467_2019_14100_MOESM4_ESM.xlsx-ER-negative-Unnamed_14
Caption: the analyses by ER subtype. For ER-positive patients, the best HotNet2 result (P value <0.0**1**)  Supplementary Data 1
Genes (5): SLC25A17 HERC2 FZD5 HRH4 RNASEH2A

Column: 41467_2019_14100_MOESM4_ESM.xlsx-ER-negative-Unnamed_15
Caption: the analyses by ER subtype. For ER-positive patients, the best HotNet2 result (P value <0.0**1**)  Supplementary Data 1
Genes (5): UNC45B LTB4R IGF2R FZD6 SLC27A2
